Paper: PMC3871617
Gene lists read by software from the paper's tables and supplementary files (Rummagene). Names were converted to human gene symbols, whatever the organism studied; row order is not kept.

Column: pone.0082951.s001.xlsx-Sheet1-Gene_Symbol
Caption: receptor (GPCR) and non-GPCR cell-signaling genes, and genes related to inflammation (Table 2 and **Spreadsheet S1**)  Differentially expressed gene transcripts in old versus young pig atria (>2-fold, P<0.05) revealed by microarray analysis.(XLSX)  Click here for additional data file
Genes (97): ABCA6, ACER2, ADAMTS1, ADGRG6, ADORA1, AK3, ANKRD39, ART4, ASB5, ATF3, B3GALT2, BST1, C3, C4A, CA14, CBX7, CCL14, CCN2, CDHR1, CDNF, CDO1, CPED1, CPT2, CPXM2, CRYM, DDX21, EBF1, EFEMP1, EGLN3, ELMOD3, EYA4, F8, FEZ2, FGGY, FMO1, FMO2, FSD2, FZD4, GATM, GGACT, GGT5, GSTM3, H2BC15, HECW2, HMGCLL1, HSDL1, HVCN1, IGSF1, KBTBD12, KCNIP2, KLF5, LCN2, LRP11, MAP1A, MGAT4A, MICAL3, MMRN2, MYLIP, MYLK, NDNF, NTRK2, OLFML2A, P2RY14, PDE4B, PDLIM3, PDZRN3, PLCD4, PLD1, PLIN4, PLPP4, PLXDC1, PRKAG3, PRMT8, RD3, RETSAT, RXRG, SELENBP1, SH3PXD2B, SIAE, SLC38A5, SLC6A4, SLC9A2, SLCO6A1, SQOR, STBD1, SYNDIG1, SYT11, TBC1D19, TM7SF3, TMT1B, TNC, TNFRSF11B, UNC13A, XDH, XIRP1, ZDHHC21, ZNF385A
